Paper: PMC7592715
Gene lists read by software from the paper's tables and supplementary files (Rummagene). Names were converted to human gene symbols, whatever the organism studied; row order is not kept.

Column: v1.xml-Table_3-mRNA
Genes (5): KRAS CDKN2B PIK3C2G PIK3C2B MDM2
